Paper: PMC13649771
Gene lists read by software from the paper's tables and supplementary files (Rummagene). Names were converted to human gene symbols, whatever the organism studied; row order is not kept.

Column: 41467_2026_77623_MOESM8_ESM.xlsx-Figure_S1-Maternal_venous_serum
Genes (68): FGF7 CCL23 CXCL11 KITLG CCL20 IL31 IL1RN AR IL4 IL2 CCL13 CXCL10 IL6 CCL28 IL13 CXCL16 IGFBP1 BTC IGFBP4 PIGF ICAM1 EGF CXCL13 IL11 NTF3 HGF IL17F IL10 TIMP1 IL7 MIF CCL17 CCL1 CCL27 NTF4 IFNL1 IL6R CCL7 CCL8 CCL19 IFNL2 VEGFA CCL5 IL17A IGFBP3 TNFRSF11B PF4 LIF GDF15 PROK1 CSF1 FGF4 CCL14 CCL2 IL5 TSLP VEGFD IGFBP6 SPP1 CCL25 HBEGF TNFSF14 IL15 CXCL9 IL9 BDNF CXCL5 GDNF

Column: 41467_2026_77623_MOESM8_ESM.xlsx-Figure_S3-source
Genes (48): NFATC1 NFATC3 FGF2 IL12A ERBB4 CCL20 CCL4 CXCL6 LIF XCL1 IRF5 EGF STAT5A CCL5 CCL15 NFKB1 CXCL2 CXCL3 CCL23 CCL11 CCL22 CCL13 IFNL2 FGF1 CBL CCL7 CCL16 CCL8 EGFR CCL14 IL12B CCL24 IL4 STAT5B CCL21 FOS CXCL5 CCL28 BTC CSF1 IFNL1 CCL27 RELA JUN CCL26 NFATC2 CSF3 CCL25

Column: 41467_2026_77623_MOESM8_ESM.xlsx-Figure_S3-target
Genes (27): CNTFR IL4 IL17F IL12A ERBB2 RELA CCR10 STAT5A LIFR CX3CR1 CCL4 STAT5B IL11RA ERBB4 XCR1 CXCL2 IL12RB2 CXCR1 EGFR IL12B CCR1 CSF1R CCL5 MPL CXCL3 LEPR PRLR

Column: 41467_2026_77623_MOESM8_ESM.xlsx-Figure_S4-source
Genes (35): TGFA RELA IL1R1 CXCL5 INHBA NFKB1 INHBC EPAS1 MMP2 ERBB4 MMP9 INHBE HBEGF CCL1 HIF1A FST TPO TH EGFR GPC1 FGF2 CCL2 JUN GOT1 TYR IL1R2 NODAL GOT2 IL1A ERBB2 IL4I1 PDGFB TAT INHBB CCL7

Column: 41467_2026_77623_MOESM8_ESM.xlsx-Figure_S4-target
Genes (72): CXCR2 HIF1A INHBE GOT1 FLT1 CCL2 IGF1R CCR9 KDR EGFR XCR1 FGFR2 IL1R1 INSRR CXCR5 TGFB3 CXCR6 INHBA TGFB1 NFKB1 NGFR PDGFRB CXCR4 TGFB2 IL1R2 ACVR2A TYR CCR2 FLT4 ACVR1B PDGFB CXCR3 ERBB2 IL1A IL4I1 ACVR1C CCR5 CCR8 CXCR1 MET RELA DDC GOT2 CCR1 TH CCR4 NODAL EPHA2 FGFR3 TAT TGFA CCR10 CX3CR1 CCR7 CCR6 MMP9 INHBB CCR3 PDGFRA FGFR1 IFNG KIT INSR ACVR2B INHBC HBEGF FGF2 ERBB4 TEK FGFR4 CSF1R MMP2

Column: 41467_2026_77623_MOESM8_ESM.xlsx-Figure_S5-source
Genes (38): FOS JUN INHBA IFNG VEGFD ETS1 IL12B IL2 VEGFA EGFR STAT1 HIF1A INSR FST KIT INHBE LIF MAPK1 IL10 IRF5 NFKB1 INHBB IL12A STAT3 FGF4 ERBB2 IL6ST MYC FGF2 LEP MMP9 TGFA MAPK3 HGF INHBC CSF3 EPAS1 RELA

Column: 41467_2026_77623_MOESM8_ESM.xlsx-Figure_S5-target
Genes (53): IL7R INHBE LEPR INHBA MMP9 IL1B HIF1A MPL EGFR LIFR GHR IL6ST IL12B MYC IL2 INSR IFNG PSME2 FGFR4 EPOR MET OSMR ERBB2 SMAD6 FOS MAPK1 TGFA IL4R VEGFD EPHA2 STAT3 ETS1 TEK STAT1 MMP1 PSME1 INHBC PRLR CNTFR IL5RA INHBB VEGFA TGFB3 NFKB1 KIT SMAD7 CSF1R KDR MAPK3 JUN IL12A IL3RA RELA
